Gene lists read by software from the paper's tables and supplementary files (Rummagene). Names were converted to human gene symbols, whatever the organism studied; row order is not kept.

Genes (12): TNFAIP3, CCL20, IL6, IL12B, IL12A, IL27, CXCL8, IL1B, IL23A, IL1A, IL10, IL15
Column: bjvm-46-e002723.nxml-Table_1-Gene_Symbol

Paper: PMC10811724
